Gene lists read by software from the paper's tables and supplementary files (Rummagene). Names were converted to human gene symbols, whatever the organism studied; row order is not kept.

Genes (178): TUBB3, TUBA4A, PHLDB2, BAG5, TUBB2A, PDIA5, XPO1, ACTB, PPP1R14B, COQ2, CELF2, ANKS1A, YEATS2, STX11, CMTM4, TIGAR, YRDC, NCOA7, TNFSF13B, CEMIP2, ZNF14, PIGR, MYOF, ROR1, DCAF11, ITGAV, SLC6A14, ADRB2, MPST, THAP11, DUSP14, PREP, KRT80, GALK1, FKBP2, MBP, TCEA3, SMAGP, SECISBP2L, RRAS2, DLAT, YWHAG, TFPI, KRT19, ALDH3A1, AJUBA, CCDC92, BLZF1, CIRBP, PRORP, PEA15, LDHA, CAV1, YBX1, FAM184A, CST6, ZMAT1, ATP2C2, RAP1GDS1, GAPDH, CYFIP1, FAT1, METTL23, OPN3, ANKRD37, SFTPD, MIGA1, CAPRIN2, TUBB6, SFTPA2, ZIC3, TNFRSF10A, ARK2N, TRAPPC6A, NECAB3, CSTF3, CLDN1, ALDOA, SLC2A1, PARVA, PLA2G1B, ANK3, LIPH, SNAPC3, CD302, CXCL16, TTC9C, TSC22D1, SLC7A6, ACP5, C3orf52, NUPR1, CFL1, FILIP1L, PERP, STX5, PTGS2, IL1R1, MED30, ALDH1A1, IFITM1, FREM2, NDUFAF7, NABP1, PELI1, PEBP4, SLC4A4, PLA2G4B, SH3RF2, ME3, CCN1, APEX1, PARM1, F3, BPGM, HNMT, ZC3HAV1, HNRNPU, GTF2IRD2B, SLC5A8, PYGL, TSC22D2, NDRG1, HK2, PIP4K2C, LRRC1, CDK2AP2, TST, HOXD1, EDN1, SUSD1, SRGN, ALDH6A1, DUSP1, CDKN2B, MPZL1, CCND1, XPO4, KPNA2, DPM3, ANXA1, RTL8C, BTBD10, ATP1B3, KLHL8, IFNAR2, LRATD2, IL32, TGFA, CD151, HBEGF, CGN, COLEC12, ST6GALNAC4, DDHD2, MCCC1, CDKL2, TUBA1C, CDKN2D, E2F3, PTPN13, GUCY1A1, IGFBP4, SLC20A2, ITGA2, COQ10A, PTP4A3, RAP2A, HMGXB4, LPL, FGFBP1, MCEE, CCND2, SCGB3A1, TCTA, TNFRSF21, PRSS23, OGFRL1
Column: pone.0093413.s004.xlsx-Sheet1-Table_S2
Caption: Human protein atlas - http://www.proteinatlas.org [29], [30] and is presented in Tables S1 and **S2**  Additional genes regulated by culture on collagen (C) or Matrigel (M) with significance (p<0.05) over the entire time course. Column headings: Exp prof lit, Expression profiling literature mentions or describes the gene in lung; Lung lit, identified in literature as linked to a function and/or expression in lung; Genecard Lung exp mRNA, from Genecard – Expression in lung noted: (+) weak, + moderate, ++ strong; IHC (HPA) AT1/AT2, Immunohistochemistry – from Human Protein Atlas – pneumocyte staining and in which cell type. Abbreviations: C, expression significantly higher on collagen substrate; M, expression significantly higher on Matrigel substrate; Y, yes; N, no; ?, tests were ambiguous; (AT1), immunohistochemistry identified protein in AT1 cells; (AT2), immunohistochemistry identified protein in AT2 cells.(XLSX)  Click here for additional data file

Genes (78): BPIFB1, VIPR1, IDS, HLA-DMB, LRIG1, HLA-DRA, PLEKHO1, FABP5, LRRK2, C2, KCNJ15, LAMC2, CNKSR3, YWHAH, DUSP18, TNFRSF12A, EPHX1, SFTPA1, IRX3, TUBA1B, SFTPA2, GJA1, ACOT9, CRTAC1, TUBA1A, SAT2, CPB2, DSC2, FRAT2, S100A10, COQ8A, PGAM4, RAP1GAP, EPHA4, SPOCK2, FMC1, SELENBP1, MAGEH1, TPM3, LETMD1, CORO1C, SCGB3A2, JUN, SCEL, SPTBN1, LAMP3, SLPI, ANG, LRRC42, CACHD1, AKAP13, ACOT7, ABCA3, YWHAQ, ANXA2, SCD5, TUBB, EPB41L3, ACSM3, RAB11FIP1, MMD, SPRED1, CFTR, ANO6, TES, HLA-DPA1, KIF22, RNASE4, KRT7, METTL23, KRT6A, CAVIN1, C5, FAS, CACNA2D2, CCL2, C3, RIPK2
Column: pone.0093413.s003.xlsx-upregulated_genes_p_0_01-Table_S1
Caption: GeneCards - www.gencards.org; Human protein atlas - http://www.proteinatlas.org [29], [30] and is presented in **Tables S1**  Genes regulated by culture on collagen (C) or Matrigel (M) with high significance (p<0.01) over the entire time course. Column headings: Exp prof lit, Expression profiling literature mentions or describes the gene in lung; Lung lit, identified in literature as linked to a function and/or expression in lung; Genecard Lung exp mRNA, from Genecard – Expression in lung noted: (+) weak, + moderate, ++ strong; IHC (HPA) AT1/AT2, Immunohistochemistry – from Human Protein Atlas – pneumocyte staining and in which cell type. Abbreviations: C, expression significantly higher on collagen substrate; M, expression significantly higher on Matrigel substrate; Y, yes; N, no; ?, tests were ambiguous; (AT1), immunohistochemistry identified protein in AT1 cells; (AT2), immunohistochemistry identified protein in AT2 cells.(XLSX)  Click here for additional data file

Paper: PMC3972118
